Source: Rummagene, which extracts columns of genes from supplementary tables. Genes are given as human symbols even where the study used another organism, and not in the table's order.

Genes (23): UVSSA, ELOF1, SCAI, XRCC3, RAD18, RTEL1, NAA50, REV3L, POLH, BCR, XPA, REV1, GIGYF2, MAD2L2, ERCC8, FANCA, FAAP100, AP2S1, ERCC6, RAD54L, RFWD3, ERCC4, POLE4
Column: 41467_2024_45139_MOESM4_ESM.xlsx-Sheet1-Unnamed_2

Genes (15): HSPA8, CCNC, NBN, BARD1, FANCL, GTF2H5, TAF13, RNASEH2B, MCM2, WDR48, FANCM, FIRRM, BTAF1, FANCI, BOD1L1
Column: 41467_2024_45139_MOESM4_ESM.xlsx-Sheet1-Unnamed_3

Genes (29): PPP6C, PTBP1, TXNDC17, UBE2K, USP7, SNRNP40, RBBP8, CCS, ATM, PGD, TRIM37, RNF25, MCAT, FAN1, ENO1, FANCD2, RAD9A, ATRIP, SLX4, AP2M1, ERCC1, RMI2, ERCC5, HUS1, NRBP1, XRCC2, MUS81, TRAIP, MECR
Column: 41467_2024_45139_MOESM4_ESM.xlsx-Sheet1-Unnamed_4

Paper: PMC10825145
